Source: Rummagene, which extracts columns of genes from supplementary tables. Genes are given as human symbols even where the study used another organism, and not in the table's order.

Genes (1795): RPL13A, CYP20A1, EFL1, EIF3K, HMGA1, VAT1, KPNA3, DBN1, MYOF, NDUFS1, DBNL, PPP3CB, RPA3, SERBP1, KCTD12, ARPC1B, EEF1D, COPB2, DDX42, MTMR9, ITIH1, MGAT1, ERBB2, DLGAP4, DNAJB11, SLC7A5, RANBP1, STARD3NL, CYB5A, GLG1, GPD1L, EEF2, ATP5F1A, PPIL4, RAP1GDS1, MTHFD1, AP2A2, SCFD1, CLEC11A, ACACA, IDH1, USP7, CMPK1, FN1, C1QBP, RPS3A, GMPPA, LAP3, SNAP23, RPL28, POTEJ, C17orf75, LDHA, RPS19, ANGPTL7, FHL3, ENPP5, SKIC3, UBE2H, STRN3, RPL23A, MAP4, POSTN, TJP1, FHIT, SPCS3, IGBP1, ETF1, PFDN2, RPL6, LAGE3, SEPHS1, RUVBL1, APOH, BUB3, MT-CO2, TYMP, CKB, PPM1G, MINDY3, PAXX, SRA1, FTH1, TBC1D22A, RPS12, PGRMC2, TPM4, PGAM1, SKIC8, DAB2, LMCD1, RCN1, AGL, CCT4, UBE2M, PUF60, MAP4K4, GTF2A2, CSDE1, PCDHGB2, RTCA, LAMA1, TKFC, POGLUT1, HOMER3, EFHD2, PPM1B, PHYHD1, FKBP7, BCAT1, COPZ2, PARK7, UFM1, SECTM1, LFNG, RAP2A, DHX9, AGTRAP, SH3GLB1, HNRNPH3, PTTG1IP, CLIC4, ADAM28, BIN1, GPC1, IGFBP6, DNAH8, PTGR1, PDAP1, ANP32B, NASP, PNP, SPRYD4, HTRA3, NXN, ERGIC1, DNAJC3, MGST3, ABHD11, ALDOA, HNRNPDL, SUMO3, RPL35A, FAM114A1, ARFGAP3, ANK3, NAP1L1, OGFOD3, CAVIN1, ENO1, CREG1, IDH2, UQCRFS1, RAB35, PSMD4, ELOC, VPS45, ARPC5L, MAP2K2, TUFM, IGSF8, NMI, PSMB1, C1RL, COMMD4, NTMT1, RPL23, NARS1, SDC2, CYRIB, LMO7, ADRM1, ECHDC1, NUDCD3, PRDX6, NAA10, RPL38, TGFBI, UCHL1, GCN1, ARMCX3, MAPRE3, PSMA7, SNX12, REEP5, TNNC1, SEC22B, LTA4H, NLGN2, MOGS, MUSK, EIF3A, DNAJB4, SF3B3, NUDT3, ITGA5, CDC34, PPP2R1A, LRPAP1, PFDN1, TBCD, GRSF1, ATXN10, ACOX1, AIMP1, SNRPB2, EEF1A1, EHD4, LRRC17, CIAPIN1, ESYT1, PURA, SEPTIN8, PPIE, IARS1, TAOK3, FGFR1, CD81, TUBB4B, CCT7, A4GALT, EIPR1, COL4A1, TRIP6, ANTXR1, SBDS, OGFR, TUBB2A, SMS, UCHL5, KHSRP, ADSL, HIKESHI, PPP1R14B, PKM, ATP1A1, LSM8, BID, RARS1, PCBD2, PCDHGA12, HSPA2, TAB1, PCBD1, ANXA2, PCDHB14, PPP6R3, PXN, HSPA9, DLD, SNRPF, CTSD, PCBP2, HSPA4L, HK2, CPN1, RPS27A, CLIC1, TNFRSF11B, PPA1, ACOT13, MOCS2, NANS, IFI35, UBA3, JAM2, PALLD, ANXA11, PNPO, ENPP4, MLEC, CCT6A, GPX1, ANP32E, UBE2V2, STAM2, RAI14, SNRPD2, PSMD3, GORASP2, RPL14, FERMT3, UBE3A, CCT2, PLCB4, MAT2A, PCK2, UBE2R2, EHD2, VDAC2, RAB13, KPNA1, WASHC5, TWSG1, STX8, NUBP2, ACTG1, HMGB1, AP4S1, BPNT2, RAD50, TRNT1, RPS21, PTPRF, TPM3, DDX39B, RRAGA, GSTT1, ELAVL2, PRDX3, COPG2, UNC45A, UTRN, CKAP4, DPYSL3, SRI, PHPT1, VAPB, ACTC1, GABARAPL1, KPNA4, TRIOBP, LRRC47, DPYSL2, PALM2AKAP2, GOT1, KCTD5, RPL9, SAE1, ECH1, LARP1, KIFBP, PPIL3, SLK, PSG4, PCOLCE, NES, UFD1, SF1, UBE2G1, PYGB, OSMR, RRBP1, AP3S1, CHN1, TXNRD2, PABPN1, ALOX15B, SNRPD1, EIF3M, TENM4, MYL6B, OTUB1, EIF3L, SYNCRIP, ASPH, SEMA4C, JAK1, IMMT, MDP1, RPL27A, PTPN23, PLIN3, BCCIP, AKAP12, PGK1, TUBA1B, PAICS, PRKAR2A, PAFAH1B1, MSTN, ALPL, VPS4B, LRPPRC, ITM2B, ACAT1, DDI2, DNAJC9, TP53I3, OAT, RNF14, STX7, EIF4G3, UBR7, MMP1, RAB6D, POTEF, EIF3G, F10, KLC1, ILF2, STX10, RHOG, ISG15, PPL, CCDC80, MGLL, ROCK1, LYPLAL1, GNPDA2, ITGAV, TXNL1, GLA, OPTN, MRAS, UROD, TLN1, PSMC6, EPS15L1, HSPD1, PLS1, CAPN2, LZIC, HRAS, PARVB, MIOS, NUCLEOLIN, MPST, PSMC3, COMMD10, NDUFA8, ACTR3, SSNA1, MAPK1, CAVIN2, CCND1, CDH11, EML3, IGFBP2, AMDHD2, LAMTOR1, PRPS2, RAD23A, LEP, GNB4, RASA1, PGK2, NAE1, RPL5, GALNT10, PSMD7, IFT25, ARL2, COPZ1, DPCD, ERO1A, PHGDH, CHORDC1, ACTR1B, ATP6V1G1, EPDR1, EIF3I, CRYAB, MAPDA, DYNC1H1, ANGPTL2, DPP9, VIM, S100A16, PGM2L1, CCN1, NUMA1, MCMBP, PSMA1, ERLEC1, BROX, EIF3H, RNPEP, MSRA, PLSCR3, INHBA, PPID, CSF1, CALD1, PSMB9, GSDME, COMMD7, TPPP3, SQOR, FAM50A, RPLP2, BZW1, PTMA, NIF3L1, ATG3, OTULIN, RTN1, FTL, RRM1, TPM1, USO1, NUCB2, SF3A3, WDR44, LMAN2, MICAL1, NPEPL1, NANP, CIRBP, NDRG3, GRHPR, ATP6V1E1, TUBB3, SEPTIN5, PSMG2, CAV1, MYL9, CDH13, CAPZB, MYL11, SNAPIN, SERPINB6, SSBP1, EDIL3, DFFA, DYNC1LI1, SEC23A, NCDN, RIC8A, P3H2, PIK3IP1, POTEI, VAC14, ANP32A, SCRN2, COPS8, PIN1, JMJD8, GET3, IAH1, CYB5B, SDF2, PRKCSH, PDLIM3, MYH10, CASQ2, COPA, FBLN2, LHFPL2, CORO1B, PREPL, BAHCC1, PDLIM2, WASHC3, CDH4, RBBP9, PTGFRN, COPS3, CIAO2A, ELAVL1, CBFB, EIF4E, FSCN1, DAG1, PODXL, COPB1, PPP2CB, UBQLN1, CPNE3, KARS1, SDF2L1, STAM, HMOX1, NENF, PLOD3, CEMIP, HYI, RPS3, ARHGAP1, ADAM19, PRKACA, ARL6IP5, EPB41L2, CRYZ, PDCD6IP, EPS8, JAM3, PSMC4, TALDO1, ATP6V0D1, STK39, XXYLT1, RUVBL2, ACY1, PICALM, HNRNPH1, PGA4, PPP1CA, POGLUT3, GOLGA7, LMAN1, MAPK14, EEF1E1, PYCARD, RAB10, CHMP3, STAU1, FLNB, ARPC1A, PBDC1, ADPGK, KPNA6, AIF1L, ETHE1, CSTF1, PFN2, PELO, ARHGDIA, MAP1A, SSB, GAMT, GSTK1, AGT, EFTUD2, TARS1, IST1, SEC61A1, MOB1A, DYNLL1, HNMT, AKR1C3, HNRNPA2B1, NEK9, COPG1, PTGES3, RAB3GAP2, LRRFIP1, ATIC, HNRNPC, SEC23B, CRIP2, WDFY1, WIPI1, PITPNA, GFPT1, GGA1, CNPY4, GABARAP, UGDH, FAM20B, BMP1, SMAP1, ASAH1, EPRS1, EPN2, MFGE8, HGS, APOB, DST, PTPN11, DRG1, PCDHGB5, ACAA2, MXRA8, UBE2Q1, OSBP, UFL1, MPI, HSPA5, ASL, TGFBR2, RPL27, CYRIA, PLG, ACTR1A, STK24, GALM, SNTB1, ANXA7, CP, SERPINB8, CERT1, SELENOP, PAMR1, RAB8B, EIF4G1, MYG1, USP47, CD9, PSMB8, ULBP2, PLCD1, NPM1, CYGB, ADD1, ERP44, MOB4, PRMT1, APRT, CZIB, SNRPE, SUGT1, EIF4G2, UFC1, ZZEF1, C2, ATP6V1C1, CSPG4, STX4, SRP19, AP1G1, SLC1A5, CUL1, TOM1L1, CPNE1, TIMP2, EIF3C, FHL2, MAP1S, RRAS2, MPRIP, FURIN, YARS1, RPN2, CAP2, MARCKS, LTF, NUDT2, AP2B1, GATD1, MINPP1, RPS20, CTTN, RPRD1B, GSTO1, HOOK3, THTPA, COPS6, VWA1, UPP1, NT5C2, ATP6V0C, RAB23, MCAM, COLGALT1, NUDT5, HECTD1, PACSIN2, SERPINB1, CTHRC1, RACK1, AARS1, P4HA2, NAMPT, RPL7A, FAS, PSMG3, CLUH, PLS3, TBC1D15, HIF1AN, CNTN1, PDIA6, SOD1, ATP6V1H, G3BP2, BZW2, RPS25, RPL24, OAF, SNED1, AP2A1, UBE2V1, HSPB6, ARCN1, FKBP4, CFAP20, NUDT19, PSME3, PABPC4, DNPH1, SEC24D, EIF5, OSTF1, DES, NAP1L4, CTSO, GDI1, PLEC, PPP1CB, MYO1D, G6PD, RABEP2, LOXL1, CAND2, HDLBP, FH, DYNLL2, RRM2B, ADAMTS2, RPS15A, COPE, P4HB, GART, SEMA5A, DTD1, COMMD2, THBS4, FTO, SEC14L2, RO60, HSPB3, CALU, GOPC, CTSB, CHMP4B, EPN1, HNRNPK, FAM3A, APOBEC2, LSM2, TOM1L2, EPM2AIP1, AHCY, ANXA6, CALR, A1BG, RILPL1, COPS7A, SPCS2, CD82, UBE4A, KYAT1, RAB11B, KTN1, SCPEP1, DDT, ALDH1L2, EIF2B5, PRUNE2, DYNC1I2, SCUBE3, L3HYPDH, COL11A1, SARNP, CRKL, LTBP1, GBP1, MCTS1, COX5A, GASK1B, RALY, NDRG1, CCT5, YKT6, HMGCS1, CHST14, SCRN3, MAP1LC3A, ATP6V1A, PSMC5, THOP1, HIBADH, PLAU, SF3B1, TUBB6, KYAT3, PPP6C, SHC1, RTCB, ACTB, ITIH3, MYL4, PSEN1, MMP14, CNN3, PURB, ARL8A, COPS4, TBC1D9B, VARS1, SSC5D, TPBG, GOT2, GRPEL1, QPRT, SEPTIN11, CHMP1B, RPL10, NPM3, CPSF3, VASP, PFKM, USP9X, DIAPH1, TSG101, P3H3, FST, NME3, UQCRC2, ARL2BP, NTAN1, PRPF19, TRAPPC3, ILK, KDELR1, OLFML2B, AHSA1, CNPY3, XIRP1, RPL11, XPO1, RPL30, IGFBP3, PGP, PPP1R7, DNPEP, ANKFY1, APPL2, F5, DYNC1LI2, DPH5, PCDHGA1, RAN, CTSF, DNM2, TRAPPC2, IPO8, DCPH1, FYCO1, UBR4, SH3GL1, VTI1B, UBE2L6, SGTB, MYL1, GNPNAT1, BAG5, TBL1XR1, LASP1, DNAJA1, LSM1, CAVIN4, VPS26B, PSMG1, RPLP1, NIT2, PFKP, NUDT9, RRAS, CHMP5, S100A6, THUMPD1, CNN2, CUTA, ADAMTS5, SDF4, HSPA1A, TFPI, RBBP7, GPN1, LYPLA2, EIF4B, NOTCH2, CYBRD1, PCSK5, GSS, TARDBP, MYH3, PA2G4, BNIP3, CRYZL1, RABGGTB, NSF, AKT2, ECPAS, NADSYN1, PRMT5, RPS8, PHLDB1, MAMDC2, SNRPD3, HARS1, ESYT2, PABPC1, LARS1, MSRB3, MMP2, PFKL, PPT1, PITHD1, CARHSP1, VCP, SPARC, COMT, NEDD8, PSMA4, IQGAP1, MYH8, GSTA5, PPFIBP1, RAB6A, ALDH18A1, SWAP70, GSN, S100A4, CS, GPI, HAPLN1, SNRPA1, CCDC124, MYH9, SEPTIN10, ITIH2, ANXA4, GYS1, CAPRIN1, ZYX, XPOT, PPP1R2, XPNPEP1, SETD3, RPS9, ALDH9A1, EFNA5, GALK1, EIF3J, LHPP, SNRPA, AK4, UAP1, CNP, EHBP1, YTHDF2, NUDT16, PLAA, RPL17, U2AF2, NUP93, SPTBN1, FAT4, HSPA1L, TUBA8, SMYD5, S100A13, SRM, OXSR1, ACO1, LZTFL1, DDOST, NQO1, AP2M1, BANF1, PSMC1, FAT1, ATP5PO, RPL34, RPL10A, PPP3R1, NIT1, RPL4, SKP1, SLC38A2, TRAPPC5, DCTN2, SERPINE2, CPOX, BKGD, IMPACT, DNAJC5, FERMT2, FLOT1, UBA5, SUCLG2, RNH1, LANCL2, SLC25A3, GSTP1, RTN4, MIX23, ACTR10, NHERF1, HEXB, RALA, CYCS, PTPN1, PPIA, PDLIM7, DUSP3, HSD17B10, AP1M1, GOLGA4, FNTA, CRTAP, NEGR1, ENO3, ACBD3, GNB2, PSMD13, HLA-A, TSTD1, TUBA1C, EPHA4, FN3KRP, HAT1, COL4A2, AKT1S1, VNN2, PPP2R2A, NRBP1, PSMD2, DYNLRB1, BAG3, TBC1D23, HDGF, OPLAH, ACLY, ADK, GNAI3, DCTN1, RPS6, UGP2, METAP1, CBX3, CLIP1, SYNE1, ADO, FXR1, TXN2, EIF1, PAK2, NID1, RPA1, GLUL, EPS15, SCP2, EXT2, LY96, DDX39A, DSG2, G3BP1, LGMN, TRAPPC4, LIMA1, NUDT18, CFH, BAG6, DNAJA2, CGREF1, SRPX, GC, ITGB1, AIDA, NEO1, MYO1B, UBA6, TGFB2, CBX1, CYFIP1, SCRN1, MYO1C, GABARAPL2, PPA2, APPL1, TSPAN9, ANKRD13A, EIF3E, ESD, RHEB, LDHC, CDK5RAP3, TKT, NUDCD1, MEAK7, PPP4C, PCMT1, ADAMTSL4, METAP2, XYLT2, NRDC, SPAG9, RMDN3, PLD3, LIPA, TSLIG1, NAPRT, NECAP2, ACTA1, BRCC3, TNFAIP6, PAK1, NMT1, NLE1, GPX7, ARFGEF1, ARFGAP1, TRIM28, ADA, C11orf68, ABHD10, PPIH, RAB3B, STRAP, CAP1, HINT2, CCS, PSMA6, TFG, TUBB8, RALB, NNMT, CAPZA2, EIF2S3, PRG4, SRGN, PGM2, ENAH, TPRKB, CHKB, CHI3L1, SDK1, MAP1LC3B2, CA12, HS1BP3, EIF3F, STC1, TTC9, PCDHGA6, HSPH1, MAN2C1, MAP1B, CPPED1, MON2, CTSH, LACTB2, CCT8, ALDOC, ENO2, PSMB2, FRMPD1, DLST, CAMK2D, LMNB1, SERPINE1, AMPD2, PPP1R12A, CACYBP, SERINC1, PDGFRB, BASP1, TMOD3, LANCL1, SEC13, MED20, NUDC, AHNAK, SEPTIN9, EHD1, TNS1, NAA50, CTSZ, PLCB3, HNRNPD, MYL6, TSN, SEC31A, MYH7, DDX1, BRK1, UBE2L3, TPMT, NAXE, ADISSP, CLTB, RPL12, FRAS1, AGRN, CTSA, RPS13, STAT1, AP3D1, HSP90AA1, OXCT1, CAPZA1, GDI2, PSMB10, TOM1, CCDC25, VPS25, RAB18, MRPL12, COL5A2, APMAP, NAA20, UBE2I, IDH3A, ARF6, SIRT2, GFUS, TUBA3E, STARD7, FLNC, HYOU1, OS9, XPO7, INPP1, ISOC1, ARPC4, LAMC1, PRKAG1, COMP, LGALS1, RPS23, SUB1, CLDN5, HDAC2, EIF4A3, EIF2B2, IFITM3, PAFAH1B2, ELP2, ACOT7, UBLCP1, SDCBP, PLAT, VSTM2L, UBA2, GID8, ASMTL, ACAT2, SNRPB, HMGB2, TPP2, PSMD11, CPS1, ASF1A, NHERF2, RAB4B, RGMB, RRAGC, CAPG, EIF2S2, SMAP2, PPIF, GCLM, PDGFC, CNOT12, ELOB, FKBP2, RAB4A, RABAC1, SRSF1, B3GAT3, DNASE1L1, CUL4B, ARHGEF6, ATP2B4, RAD23B, ST13, DCLK1, AASDHPPT, TMEM43, COPS5, SEPTIN7, BTF3, PDCD6, RAB8A, TPR, VEGFC, SEPHS2, XPO4, HSPBP1, UQCRC1, FDPS, TGOLN2, FKBP1A, HLA-B, GCLC, RPS15, ACP2, BICD2, ADSS2, LPXN, PTRHD1, CDK4, SNX3, CD59, PFN1, UBE2Z, TRIM72, ETFB, EIF4A1, AKT1, INF2, PYM1, RCC1, TPM2, PDCL3, XRCC5, PPCS, RAB21, SNX2, SERPINH1, API5, EIF4A2, COX6B1, PTX3, CNDP2, PPM1F, QPCT, GSPT2, QDPR, PITRM1, TCP1, GIPC1, ATP5PB, TUBB, NPLOC4, MAT2B, CCNDBP1, NCK1, ACADVL, GLS, KIF13B, DNAJC8, ABHD14B, SQSTM1, DERA, PSMB6, PCBP1, PSMB4, ROCK2, HINT1, XPO5, CDK6, P3H1, NOL3, CANX, STIP1, CAND1, PRKDC, TCIRG1, SEPTIN4, COX7A2, CTH, DARS1, SF3B6, CORO1C, POFUT1, GPC4, ARPC5, MMP11, YWHAH, APEX1, ANXA1, MATN3, EIF5B, LGALS8, POFUT2, ABR, FKBP5, OGDH, SET, RCN3, GRB2, FUCA2, FEN1, TES, RPS17, PDCD5, URM1, LAMA4, CUL3, LMNB2, DYSF, CAPNS1, DYNLT1, PCYT1A, MYL12B, CTNND1, GSR, UBR1, RMDN1, MCFD2, SERPINF1, SNX1, SRPRA, STUB1, CCT3, COL1A1, FUCA1, RBM8A, MME, CA1, LAMTOR2, ATP6V1B2, ACTA2, SEC24C, TXNL4A, WDR12, IL6ST, PAPPA, NDUFV2, ANXA5, FGFR4, TXNRD1, CDON, MAPK9, NT5E, PPIL1, UEVLD, GPX4, SLC44A2, PPP2CA, SNX5, PLXNA1, HNRNPR, MYL12A, GSPT1, ATP2B1, GLRX, FNTB, EXOSC2, PPP3CA, PFDN4, EFNB1, ATL3, RBBP4, CAMK2G, POFUT4, CUL2, TP53BP1, TENM3, RAB2A, YBX3, SAR1B, GPS1, NEXN, ARPC2, HUWE1, PGD, PSMD12, RCN2, TANC1, USP14, GMPR2, KCMF1, WDR1, RPL13, KIRREL1, BSG, PMPCB, PDLIM1, DPM1, CORO6, PPP2R5D, PPME1, SPRR3, DAD1, PPP1CC, SF3A1, VPS35, TWF1, RBX1, PSMA5, GBA1, SORD, PSMD10, CDH2, HABP2, POMGNT1, CARM1, HYPK, TWF2, PDXP, DIP2B, CMBL, DNASE2, FUBP1, GLRX5, PTPRM, SNF8, TNS3, HIBCH, PCYT2, HSPB7, UBFD1, CEP170, BABAM1, ITGA6, WNK3, GNB1, ST8SIA2, ALDH1A1, CAST, MYCBP, COPS2, PAIP1, TNNT2, PFDN6, TRAPPC2L, FKBP14, PTBP1, USP10, PRKAR1A, MACROH2A1, PSMC2, RPS2, PMM2, TTYH3, PSMD5, RDX, EIF4H, WNK1, PDE12, HMBS, C2orf76, RAB7A, NECTIN3, EPHA2, RPL26, LNPEP, TUBA4A, AFM, BLOC1S2, COMMD3, LPP, NPR3, KDELR2, HLA-C, VAMP8, CHM, TXNDC5, CSTB, PUDP, AIP, BLMH, MST1, UBL4A, XRCC6, SH3BGRL, AP1S2, GNAS, PTPA, MVD, DOHH, CSRP1, CTNNA1, COMMD1, FARSA, EML1, VPS26A, COMMD9, TBCEL, DCPS, CCAR2, MYLK, PRSS23, HMGCL, ICOSLG, VAMP7, MESD, STOML2, PGM3, NPNT, GLRX3, GGT5, CHPF, MAN2A1, RECK, PRDX4, MAPK3, CKM, ANK2, TTLL12, RANGAP1, PSMD9, SUMF1, YWHAQ, CD151, MANF, CIAO1, EEA1, CUL5, FLII, FASN, NAPG, ADD3, TATDN3, DNM1L, IRGQ, ATP6AP1, PSME2, GALNT4, TENM2, SNRNP200, PRPS1, OVCA2, DNAH5, ALDH1B1, DDRGK1, MRPS28, GNAI2, FABP3, GPHN, TNPO2, EPHB4, EIF6, ITGA7, COX5B, CHID1, LRRC59, SKIC2, PPM1A, SUMO1, PRRC1, IFT27, TSPAN14, ACP1, RWDD1, SEMA3C, TPD52L2, LSS, WARS1, TFRC, PDLIM4, CST3, FLNA, UPF1, KPNB1, DCTN6, CHP1, YBX1, ACTL6A, RABGGTA, CPD, PLPP3, ITPA, TBCC, UBQLN2, CDC37, LSM12, AHNAK2, NT5DC1, P4HA1, CNBP, TAGLN, AK5, TMED10, RP2, SFPQ, ABI3BP, WDR5, RFTN1, UBXN1, PGAM2, STOM, PSME1, TLN2, ACTBL2, FAH, NSFL1C, ANGPTL4, COL1A2, RPSA, TMBIM1, HADH, TMEM59, RPS7, TMEM132A, ARL8B, OSGEP, DUT, SUMO2, KMT2D, HNRNPL, NACA, CLTA, GNG12, ACO2, RPS18, NUDT14, GNA11, RIDA, ITGA3, PSMD6, ACTR2, OLA1, GREM1, PLCH1, S100A11, MCM6, SETD7, ADAM17, ATP2A2, LOX, TRIP10, MACF1, VPS28, HEBP1, PCDHB5, EEF1G, GLUD1, SERPINA3, MAPRE1
Column: pnas.2103615119.sd01.xlsx-Sheet1-Unnamed_1

Paper: PMC9214504
